Paper: PMC11222796
Source: Rummagene, which extracts columns of genes from supplementary tables. Genes are given as human symbols even where the study used another organism, and not in the table's order.

Column: main.nxml-Table_2-Per_1_SD_Higher_Biomarker; main.nxml-Table_3-Per_1_SD_Higher_Biomarker; mmc1.docx-0-Biomarker
Genes (6): EGF, IL18, UMOD, CCL2, HAVCR1, CHI3L1
